Source: Rummagene, which extracts columns of genes from supplementary tables. Genes are given as human symbols even where the study used another organism, and not in the table's order.

Genes (11): GNPTAB, GALT, SLC2A2, ATP7B, ALDOB, CLCN5, G6PC1, FAHD2A, CTNS, OCRL, VPS33B
Column: 467_2010_Article_1627.nxml--Gene
Caption: distinguished from other inherited causes of renal Fanconi syndrome, which are summarized in Table **1**  Causes of renal Fanconi syndrome to be considered for differential diagnoses of cystinosisVPS33BCTNSCLCN5SLC2A2GALTG6PCALDOBGNPTABUnknownOCRL1ARSA; PSAPDiverseFAHD2AATP7B

Paper: PMC3016220
